Gene lists read by software from the paper's tables and supplementary files (Rummagene). Names were converted to human gene symbols, whatever the organism studied; row order is not kept.

Genes (36): ACO1, ALB, APOO, CKAP4, CTSK, DDX17, DLD, DMBT1, DPP3, DYNC1H1, FCGBP, FNDC3A, GCN1, GDI2, HADHB, HBB, HEBP1, LDHA, LUM, MYH1, MYH14, MYH7, MYOF, PGAM1, PLS1, POSTN, RPL7, SEC23A, SEL1L, SERPINB3, SRP72, SSRP1, TNC, VIM, XPNPEP3, YWHAH
Column: Table_3.xlsx-Cattle_putative_S-3-Gene_protein

Genes (50): ANXA10, ANXA6, C3, CAND1, CARD19, CCT4, CLTC, COL12A1, DCD, DDX17, EFEMP1, EIF2S3, FSCN1, GCA, HEBP1, HECTD3, HLA-DRB1, HNRNPC, HSPA5, IMPA2, INPP4B, KRT14, LAMA4, LBR, LMNA, LMNB2, LONP1, LRBA, MAOA, MTA2, MYO1D, NDUFS1, PDCD6IP, PDIA3, PHF5A, PSMC2, PSME2, S100A9, SAA1, SBSPON, SRSF1, STIP1, STMN1, TAGLN, TARS1, TBK1, TF, TXNL1, VDAC1, YWHAQ
Column: Table_4.xlsx-Pig_putative_S-4-Gene_protein

Genes (8): A2M, CABP1, CLHC1, HLA-DMB, HSPA1A, IQCB1, TTC1, TXN
Column: Table_4.xlsx-Pig_putative_S-4-Gene_2_protein

Paper: PMC11252589
